Paper: PMC8127537
Source: Rummagene, which extracts columns of genes from supplementary tables. Genes are given as human symbols even where the study used another organism, and not in the table's order.

Column: IID3-9-351-s001.xlsx-Sheet1-Unnamed_4
Caption: Supporting information  Click here for additional data file
Genes (5): FAS IKBKB PSMD6 TLR9 UBR4
